Source: Rummagene, which extracts columns of genes from supplementary tables. Genes are given as human symbols even where the study used another organism, and not in the table's order.

Genes (73): PTPRC, ITGB3, CD4, TRB, MME, B2M, CLEC4C, CSF3R, ALAS2, TSPAN7, CD36, FCGR1A, CD9, TCL1A, CD244, CSF2RA, PGK1, TBP, ANPEP, CD19, CD44, CA1, CD28, MPO, CD96, CD5, CD48, CEACAM8, FCER2, CR2, FLT3, CD34, ALAS1, TRA, CD38, CD33, CD8A, DPP4, G6PD, CD22, LILRA4, PPIA, PRG2, ACTB, CD300E, NCAM1, IL3RA, CD2, CD99, KIT, CD163, NRP1, FUT4, CD27, ACE, ABCB1, CD7, THY1, CLEC12A, TNFRSF8, GAPDH, CD68, PROM1, CD8B, CD14, ENPP3, ITGA2B, TFRC, MPL, B3GAT1, SLAMF1, CD58, CD200
Column: pone.0049010.s013.xlsx-Sheet1-Unnamed_1

Paper: PMC3494663
